Paper: PMC2808176
Gene lists read by software from the paper's tables and supplementary files (Rummagene). Names were converted to human gene symbols, whatever the organism studied; row order is not kept.

Column: bbi-2009-179.nxml--TF
Caption: Relevance matrix corresponding to an ET pathway segment (by PubMatrix tool)CYP2C19PORHMOX1BLVRBCYP2C9
Genes (14): ATF4, CEBPB, CREB1, ESRRA, FOXJ2, GATA1, HSF1, MAZ, NFAT5, NR1I2, RORA, SOAT1, YY1, ZIC2

Column: bbi-2009-179.nxml--PubMatrix
Caption: Relevance matrix corresponding to an ET pathway segment (by PubMatrix tool)CYP2C19PORHMOX1BLVRBCYP2C9
Genes (5): BLVRB, CYP2C19, CYP2C9, HMOX1, POR
